Paper: PMC12261572
Source: Rummagene, which extracts columns of genes from supplementary tables. Genes are given as human symbols even where the study used another organism, and not in the table's order.

Column: 13045_2025_1723_MOESM1_ESM.docx-2-Bone_marrow
Genes (16): FANCC, FOXP4, DDIT3, BTK, POU5F1, KMT2D, BMPR1A, IL2, ERBB3, CD79B, ADAMTS20, GUCY1A2, CCND2, RET, IRF4, MYC

Column: 13045_2025_1723_MOESM1_ESM.docx-2-Peripheral_blood
Genes (11): IRF4, MYC, POU5F1, CCND2, CD79B, IL2, ERBB3, BTK, FOXP4, FANCC, ZNF384

Column: 13045_2025_1723_MOESM1_ESM.docx-2-Peripheral_blood_2
Genes (9): MAPK8, MSH2, FOXO3, ERCC4, HRAS, EPHB6, IDH2, JAK3, ATF1

Column: 13045_2025_1723_MOESM1_ESM.docx-3-Genes
Genes (8): PRDM1, PIK3CA, KRAS, EP300, NF1, BRAF, IRF4, TP53
